Source: Rummagene, which extracts columns of genes from supplementary tables. Genes are given as human symbols even where the study used another organism, and not in the table's order.

Genes (16): DICER1, SMARCB1, MED1, WT1, FGFR1, STAT4, FOXO1, PTEN, MKNK1, REL, TP63, BCL2L1, MYC, MMP3, BMP4, RBL1
Column: 41598_2018_23167_MOESM5_ESM.xlsx-Tidal_upstream_regulators-Upstream_regulators
Caption: a wide range of tidally enriched processes and potential upstream regulators (Fig. 3F; File **S3**)  File S3

Paper: PMC5861051
